Paper: PMC8191028
Gene lists read by software from the paper's tables and supplementary files (Rummagene). Names were converted to human gene symbols, whatever the organism studied; row order is not kept.

Column: 13100_2021_241_MOESM9_ESM.xlsx-Supplemental_Table_6A-Supplemental_Table_6_Summary_of_linear_model_test_of_all_identified_TE-_genes_loci_pairs_A_AT2_linear_model_analysis_summary
Caption: 3’UTR region (82), outside the gene (12), and the 5’UTR region (3) (Supplemental Table **6**)  Additional file 9: Supplemental Table 6. Summary of the linear model test of all the identified TE-gene loci pairs. A. AT2 linear model analysis summary. B. AM linear model analysis summary. The association between the log2-transformed TE expression (independent variable) and the log2-transformed gene expression (dependent variable) was tested using a linear model. Genes, TE locus, distance from the gene and the genomic region of the TE locus are shown. The p value1 represents relationship between gene expression and adjacent TE-locus expression, and the p value2 - represent difference in the regression slopes between the two groups (IPF and donor). The p-value correction was performed using the Benjamini and Hochberg (BH) test and (p.adjust1 and p.adjust2)
Genes (102): ABCA13 ABHD6 ALOX15 B3GNT3 BCAS1 CAPN13 CCDC170 CCP110 CDHR3 CFAP157 CFAP210 CFAP263 CFAP70 CFAP73 CFAP91 CFH CHL1 CLMN CLU CORO2B CP CYP24A1 CYP7B1 DGKH DNAAF1 DNAAF11 DNAJA4 DRC1 DRC3 DTHD1 DUSP4 DYDC2 ECE1 EFCAB10 EFCAB11 EFHC2 ELAPOR1 EPB41L4A ERN2 FSTL1 FUT2 FYB2 GBP4 GOLM1 GSTA2 HHLA2 HSD17B13 HYDIN IFI44L IFT54 ITGA2 ITGB8 KLK11 KRT19 LIF LITAF LY75 MFSD6 MIPOL1 MS4A8 MUC20 MUC5B MYCBP MYORG NEK5 NTN1 OAS2 OAS3 PKP1 PLEKHS1 PNMA1 POF1B PPIL6 PROM2 RABL2B RHPN2 SAA2 SAMHD1 SCD5 SCGB1A1 SERPINB13 SERPINB3 SERTM2 SLC26A2 SLC44A4 SLC5A1 SLFN13 SLFN5 SNTN SP140L ST6GALNAC1 TAP2 TAPBP TEX9 TNFRSF10C TNS4 UBD UPK1B XAF1 ZDHHC3 ZNF483 ZNF875

Column: 13100_2021_241_MOESM9_ESM.xlsx-Supplemental_Table_6B-Supplemental_Table_6_Summary_of_linear_model_test_of_all_identified_TE-_genes_loci_pairs_B_AM_linear_model_analysis_summary
Genes (62): ABHD2 ACE ARID5B ATP1A1 ATP6V0D2 BIRC3 CCL22 CCL24 CD109 CD209 CEACAM8 CHIT1 CHKA CLEC5A CMBL CRYBG1 CYBB DHRS9 DNAJC10 FCGR2B FOXO3 GFOD1 GINS1 GNPTAB GSDME HS3ST2 IARS1 IL1RN ITGAX ITGB3 KCNJ5 KCNK6 LILRB4 LPCAT2 MCM4 MFSD12 MMP14 MMP7 MREG MTHFD2 NIBAN1 NUDT16 PAPSS2 POGLUT3 PRKCA PRR11 PTGS1 RGS1 SELENON SIGLEC15 SLAMF6 SLAMF7 SLC1A3 SLC28A3 SMIM3 SPP1 SRGAP2C ST6GAL1 TCEAL9 TDRD6 TMPO ZFAND5

Column: 13100_2021_241_MOESM10_ESM.xls-Table_7B-Unnamed_5
Caption: patients that had been generated by means of scRNA-seq technology [18]. A total of **7**  Additional file 10: Supplemental Table 7. Summary of the differential analysis of the genes and TEs per individual cell type in the scRNA-seq. Table 5A. Cell number for each subject in each cell type. B. Differentially expressed genes in IPF vs Donor for all cell types. Avg_logFC: Average log fold change; p-value: calculated based on the Wilcoxon rank-sum test; p.adjust: adjusted p-value based on the Bonferroni correction using all the genes in the dataset; pct.1: fraction of the cells that express the gene in IPF patients; pct.2: fraction of the cells that express the gene in donors. C. Differentially expressed TE families in the IPF patient vs. donor samples for the different cell types. D. Differences between the IPF patients and donors represented as correlation between L1 score and TE-related gene expression. A subset of 126 genes identified in RNA bulk seq were tested. A linear model was fitted for each L1 score and the gene pairs. The p-value was calculated using t-test; p.adjust is the Benjamini and Hochberg (BH)-adjusted p-value
Genes (2159): A2M AARS1 AASS ABCA1 ABCA3 ABCA7 ABCC3 ABHD2 ABI3 ABL2 ACAT1 ACAT2 ACE ACKR1 ACOT7 ACP2 ACP5 ACSL1 ACSL4 ACSS2 ACTB ACTG1 ACTG2 ACTN1 ACTR2 ACTR3 ADAM17 ADAM19 ADAM28 ADAMDEC1 ADAMTS2 ADAMTS6 ADAMTS8 ADAMTS9 ADAMTSL2 ADD3 ADGB ADGRD1 ADGRE5 ADGRF1 ADGRF5 ADGRL4 ADH1B ADI1 ADIRF ADISSP ADPRS ADRB1 AFDN AFF3 AGBL2 AGER AGFG1 AGPAT2 AGR2 AGRN AGRP AGTR2 AGTRAP AHCYL2 AHNAK AHR AIMP1 AK4 AKAP12 AKAP13 AKR1C1 AKR1C2 AKR1C3 ALCAM ALDH1A1 ALDH1A2 ALDH1A3 ALDH2 ALDH3A1 ALDH3A2 ALKBH7 ALOX15B ALOX5AP ALPL AMD1 ANAPC16 ANGPTL1 ANGPTL4 ANKRD1 ANKRD22 ANKRD28 ANKRD29 ANKRD36C ANKRD37 ANKRD44 ANKUB1 ANP32B ANPEP ANXA1 ANXA2 ANXA3 ANXA6 AOPEP AP1S2 AP2B1 AP3S1 APLN APLNR APLP2 APOBEC3A APOBEC3G APOBEC4 APOC1 APOD APOE APP APRT AQP1 AQP3 AQP4 AR AREG ARGLU1 ARHGAP18 ARHGAP24 ARHGAP45 ARHGDIB ARID5B ARL2 ARL4A ARL4C ARPC1B ARPC2 ARPC3 ARSI ASAH1 ASGR2 ASPN ASS1 ATF3 ATF4 ATF5 ATOX1 ATP11A ATP12A ATP13A3 ATP13A4 ATP1A1 ATP1B1 ATP2A2 ATP2B4 ATP5F1D ATP5F1E ATP5MC2 ATP5MG ATP5MK ATP5PO ATP6V0B ATP6V0E1 ATP6V1B2 ATP8A1 ATP8B1 ATRX AXL AZI2 AZIN1 B2M B3GNT5 B4GALT1 B4GALT5 BAG3 BAIAP2L1 BAIAP3 BANK1 BASP1 BBLN BBOF1 BCAS1 BCAT1 BCL11A BCL2A1 BCL3 BDKRB1 BEX2 BEX3 BEX5 BFAR BIRC3 BLCAP BLVRB BMPR2 BNC2 BNIP3 BNIP3L BPIFB1 BRI3 BST2 BTF3 BTG1 BTG2 BTG3 C11orf16 C11orf96 C12orf57 C12orf75 C14orf132 C16orf89 C1QA C1QB C1QC C1QTNF1 C1R C1S C1orf162 C1orf21 C1orf54 C1orf56 C2 C22orf15 C3 C4BPA C6orf118 C6orf62 C7 CA12 CA3 CA4 CACNA1D CACNA2D2 CADM1 CADM3 CALB2 CALD1 CALHM6 CALM2 CALM3 CALR CAMK2N1 CAMLG CAP1 CAPG CAPN13 CAPN2 CAPS CAPSL CAPZB CARD16 CARMIL1 CASP1 CAT CAV1 CAV2 CAVIN1 CAVIN2 CAVIN3 CBR1 CBX3 CBY1 CCBE1 CCDC107 CCDC141 CCDC146 CCDC17 CCDC170 CCDC187 CCDC3 CCDC50 CCDC57 CCDC6 CCDC74B CCDC78 CCDC80 CCDC88A CCL14 CCL15 CCL18 CCL2 CCL20 CCL21 CCL3 CCL4 CCL5 CCL8 CCN1 CCN2 CCN5 CCNB1IP1 CCND1 CCND2 CCND3 CCNI CCNL1 CCNL2 CCP110 CCT8 CD109 CD14 CD163 CD164 CD1C CD2 CD200 CD207 CD24 CD248 CD302 CD36 CD37 CD38 CD3D CD3E CD3G CD4 CD40LG CD44 CD46 CD47 CD48 CD52 CD53 CD55 CD59 CD6 CD63 CD69 CD7 CD74 CD79A CD79B CD81 CD82 CD84 CD9 CD93 CD96 CD99 CDC42 CDC50A CDCA7 CDH3 CDHR3 CDHR4 CDK2AP1 CDK2AP2 CDK6 CDKL5 CDKN1A CDKN1C CDKN2A CDS1 CEBPB CEBPD CEBPG CELF2 CENPM CERS6 CES1 CFAP141 CFAP157 CFAP221 CFAP251 CFAP298 CFAP43 CFAP44 CFAP45 CFAP52 CFAP65 CFAP70 CFAP73 CFB CFD CFH CFL1 CFL2 CHCHD10 CHD3 CHD4 CHD9 CHI3L1 CHIT1 CHL1 CHLSN CHMP3 CHN1 CHP1 CHRDL1 CHST9 CHSY1 CIB1 CIMAP3 CIMIP1 CIMIP2B CIRBP CITED2 CKLF CKS1B CKS2 CLCA2 CLDN1 CLDN18 CLDN3 CLDN4 CLEC2B CLEC4E CLEC7A CLIC1 CLIC3 CLIC4 CLIC6 CLK1 CLMN CLPP CLSTN1 CLTC CLU CMIP CMTM3 CMTM6 CNBP CNIH4 COBLL1 COL12A1 COL14A1 COL15A1 COL17A1 COL18A1 COL1A1 COL21A1 COL3A1 COL4A1 COL4A2 COL4A5 COL7A1 COL8A1 COLEC12 COMMD6 COMTD1 COPE COPS9 CORO1A CORO1B COTL1 COX14 COX17 COX4I1 COX5A COX6A1 COX6B1 COX6C COX7A2L COX7B COX7C COXFA4 COXFA4L3 CP CPA3 CPA4 CPD CPE CPEB4 CPM CPVL CPXM2 CRABP2 CRACDL CRB3 CREG1 CRIP1 CRIP2 CRLF1 CROCC CROT CRYBG1 CSF1R CSF3R CSNK1D CST3 CSTA CSTB CTHRC1 CTNNB1 CTNNBIP1 CTNND1 CTSB CTSC CTSD CTSH CTSK CTSL CTSS CTSW CTSZ CTXN1 CUTA CX3CL1 CXCL1 CXCL10 CXCL12 CXCL14 CXCL16 CXCL17 CXCL2 CXCL3 CXCL6 CXCL8 CXCL9 CXCR3 CXCR4 CYB5A CYBA CYBB CYBRD1 CYCS CYFIP1 CYP1B1 CYP24A1 CYP27A1 CYP4B1 CYP4X1 CYRIB CYSTM1 CYTIP DAB2 DBI DBNL DCBLD2 DCDC1 DCK DCN DCTN3 DCXR DDIT3 DDIT4 DDR1 DDRGK1 DDX17 DDX18 DDX21 DDX24 DDX5 DEFB1 DENND3 DEPP1 DEPTOR DES DESI2 DGKH DHCR24 DIAPH2 DKK3 DLC1 DLEC1 DMBT1 DNAAF1 DNAAF3 DNAAF6 DNAH11 DNAH12 DNAH2 DNAH3 DNAH5 DNAH6 DNAH9 DNAI1 DNAI2 DNAJA1 DNAJA4 DNAJB1 DNAJB9 DNAJC1 DNAL1 DNM2 DOC2A DPM3 DPY30 DPYSL2 DPYSL3 DRAM1 DRAM2 DRAP1 DRC3 DRC9 DSC3 DSG2 DSP DST DSTN DTHD1 DTX4 DUOX1 DUSP1 DUSP16 DUSP4 DUSP5 DUSP6 DYNLL1 DYNLT1 DYNLT5 DZIP3 EBP ECE1 ECH1 ECT2L EDF1 EDN1 EEF1A1 EEF1B2 EEF1D EEF1G EEF2 EFCAB10 EFHC1 EFHD2 EFNA5 EGFL6 EGFR EGR1 EHF EID1 EIF1 EIF1AY EIF1B EIF2A EIF2S2 EIF3D EIF3E EIF3F EIF3G EIF3H EIF3K EIF3L EIF4A2 EIF4B EIF4EBP1 EIF5A EIF5AL1 ELF1 ELK3 EMB EMCN EMP1 EMP2 EMP3 ENAH ENC1 ENG ENO1 ENTPD1 EPAS1 EPB41L2 EPB41L5 EPDR1 EPRS1 EPS8 EPSTI1 ERBB3 EREG ERG28 ERICH3 ERLEC1 ERLN ERP29 ERRFI1 ESD ESRRA ETFB ETS2 ETV1 EVI2A EVI2B EVL EZR F13A1 FABP3 FABP4 FABP5 FADS1 FADS2 FADS3 FAH FAM13A FAM13C FAM174B FAM177A1 FAM20A FAM3C FAR2 FASN FAT1 FAT2 FAU FBLN1 FBLN5 FBP1 FBXO32 FCER1G FCGBP FCGR2A FCGR3A FCGRT FDFT1 FDPS FERMT2 FGA FGF7 FGFR2 FGFR3 FGFR4 FGG FGGY FGL2 FGR FHDC1 FHL1 FHL2 FIBIN FIS1 FKBP11 FKBP1A FLNA FLNC FLRT3 FMC1 FMO2 FN1 FNBP1 FNDC3B FNIP2 FOLR1 FOLR3 FOS FOSB FOSL2 FOXA1 FOXJ1 FOXN3 FOXO3 FRMD4B FSTL1 FSTL3 FTH1 FTL FUCA1 FURIN FUT8 FXYD3 FXYD5 FYB1 G0S2 G6PD GABARAP GABARAPL1 GADD45B GADD45GIP1 GALNT1 GAPDH GAREM1 GAS7 GASK1B GBP1 GBP2 GBP3 GCC2 GCHFR GCLC GDF15 GDI2 GET1 GFPT1 GGTLC1 GIMAP4 GIMAP7 GJA1 GKN2 GLDN GLIPR1 GLIS3 GLO1 GLS GLUD1 GLUL GM2A GNAQ GNG11 GNG5 GNG7 GOLGA8A GOLM1 GOLM2 GON7 GPC1 GPC3 GPM6A GPNMB GPR162 GPR87 GPRC5A GPSM3 GPX1 GPX3 GPX4 GRAMD1C GRAMD2B GRK3 GRN GSN GSTA2 GSTA4 GSTK1 GSTM3 GSTP1 GTF3A H1-0 H1-10 H1-2 H2AJ H2AZ1 H3-3A H3-3B H4C3 HACD1 HAMP HAPLN3 HAS1 HAX1 HBB HBEGF HCFC1R1 HCK HCLS1 HCST HDGF HEATR5A HEBP2 HERPUD1 HES1 HES4 HEXB HHIP HIF1A HIF3A HILPDA HINT1 HIPK1 HIRIP3 HLA-A HLA-B HLA-C HLA-DMA HLA-DMB HLA-DOA HLA-DOB HLA-DPA1 HLA-DPB1 HLA-DQA1 HLA-DQA2 HLA-DQB1 HLA-DQB2 HLA-DRA HLA-DRB1 HLA-DRB5 HLA-E HLA-F HMCN1 HMGA1 HMGB1 HMGB2 HMGB3 HMGCR HMGCS1 HMGN1 HMGN2 HMOX1 HNRNPA1 HNRNPA2B1 HNRNPA3 HNRNPDL HNRNPH1 HNRNPK HNRNPM HOPX HP HPCAL1 HPGD HPN HRCT1 HRH2 HS6ST1 HSBP1 HSD17B11 HSP90AA1 HSP90AB1 HSP90B1 HSPA1A HSPA1B HSPA5 HSPA8 HSPB1 HSPB7 HSPBP1 HSPD1 HSPE1 HSPH1 HTRA1 HYI ID1 ID2 ID3 ID4 IDH2 IDI1 IER2 IER3 IFI16 IFI27 IFI27L1 IFI27L2 IFI30 IFI6 IFITM1 IFITM2 IFITM3 IFT38 IFT57 IGBP1 IGF1 IGFBP2 IGFBP3 IGFBP4 IGFBP6 IGFBP7 IGSF10 IGSF6 IKZF1 IL13RA1 IL16 IL1R1 IL1R2 IL1RN IL2RG IL32 IL33 IL3RA IL4I1 IL6R IL6ST IL7R IMPA2 IMPDH2 INHBA INHBB INSIG1 INSR IQCK IRF2BP2 IRF8 IRS2 IRX2 ISG15 ISG20 ITGA1 ITGA2 ITGA6 ITGAV ITGB1 ITGB2 ITGB4 ITGB6 ITGB8 ITLN1 ITLN2 ITM2A ITM2B ITM2C ITPKC JAG2 JAK1 JAM2 JCHAIN JDP2 JPT1 JPT2 JUN JUNB JUND KANK3 KCNJ15 KCNMB1 KCNN4 KGD4 KIAA1217 KIAA2012 KITLG KLF15 KLF2 KLF4 KLF5 KLF6 KLHL23 KLHL6 KLK10 KLK11 KPNB1 KRT10 KRT13 KRT15 KRT17 KRT18 KRT19 KRT5 KRT6A KRT7 KRT8 KRTCAP2 KYNU LAMA2 LAMA3 LAMB1 LAMB3 LAMC1 LAMP3 LAMTOR1 LAMTOR4 LAP3 LAPTM4A LAPTM5 LARP1B LBH LCN2 LCN6 LCP1 LDHA LDHB LDLR LDLRAD1 LEPROT LGALS1 LGALS2 LGALS3 LGALS3BP LGALS7 LGALS9 LGALSL LGMN LHFPL2 LILRB4 LIMA1 LIMCH1 LIMD2 LIPA LIPH LITAF LLGL2 LMAN1 LMCD1 LMNA LMO4 LMO7 LMOD1 LOX LPAR6 LPCAT1 LPIN2 LPL LRPAP1 LRRC23 LRRC36 LRRC46 LRRC8A LRRFIP1 LRRIQ1 LRRK2 LSM5 LSP1 LSS LST1 LTB LTC4S LTF LUC7L3 LURAP1L LXN LY6D LY6E LY86 LY96 LYAR LYN LYPD2 LYVE1 LYZ MACF1 MACROD1 MACROD2 MACROH2A1 MAF MAFB MAGED2 MALL MAMDC2 MAOA MAP1B MAP1LC3B MAP2 MAP3K19 MAP3K8 MAPKAPK2 MAPKAPK3 MARCHF1 MARCHF6 MARCKS MARCKSL1 MARCO MAST4 MAT2A MBIP MCEMP1 MCL1 MCRIP2 MDK MDM2 MECOM MEDAG MEF2C MEGF9 MEST MET METTL26 METTL9 MFAP2 MFGE8 MFSD2A MGLL MGP MGST1 MGST3 MICAL2 MICOS13 MID1IP1 MIDN MIF MLEC MLPH MMAB MME MMP1 MMP10 MMP12 MMP14 MMP2 MMP28 MMP7 MMP9 MMRN1 MNDA MOB4 MOK MORN2 MORN4 MORN5 MPC1 MPHOSPH6 MPST MPZL2 MRC1 MRFAP1 MRGPRF MRLN MRPL14 MRPS15 MRPS21 MRPS31 MS4A1 MS4A15 MS4A2 MS4A4A MS4A6A MS4A7 MSI2 MSLN MSMB MSMO1 MSR1 MT-ATP6 MT-ATP8 MT-CO1 MT-CO2 MT-CO3 MT-CYB MT-ND1 MT-ND2 MT-ND3 MT-ND4 MT-ND4L MT-ND5 MT-ND6 MT1E MT1F MT1G MT1M MT1X MT2A MTHFD2 MTUS1 MUC1 MUC12 MUC16 MUC4 MUC5B MVD MXRA5 MYADM MYC MYCBP MYH11 MYH9 MYL12A MYL12B MYL4 MYL6 MYL9 MYLK MYO1C MYOF MZB1 MZT2B N4BP2L2 NAA38 NAAA NACA NAMPT NAP1L1 NAPSA NBEA NCOA4 NCOA7 NCOR2 NDNF NDRG1 NDRG2 NDUFA13 NDUFAF3 NDUFB1 NDUFB10 NDUFB11 NDUFB8 NDUFB9 NDUFS7 NEBL NECAB1 NECTIN2 NEDD4L NEDD9 NEU1 NEURL1B NFATC2 NFE2L2 NFIA NFIB NFKBIA NFKBIZ NHERF1 NHERF2 NIBAN2 NICOL1 NID1 NISCH NKD2 NKG7 NKX2-1 NNMT NOP53 NOTCH3 NPC1 NPC2 NPHP1 NPIPB2 NPM1 NPNT NPTN NPTX1 NQO1 NQO2 NR1H3 NR2F2 NR3C1 NR4A1 NR4A2 NRGN NRP1 NRP2 NTM NTN1 NUDT14 NUDT16 NUDT4 NUP214 NUPR1 OAS1 OAT OAZ1 OAZ2 OCIAD2 OCLN ODAD1 ODC1 ODF2L OGN OLFM1 OLFML3 OLR1 OMG OSMR OST4 OSTC OTULINL P3H2 P4HA1 P4HB PA2G4 PABPC1 PAG1 PAIP2B PAK1 PALLD PALMD PAPPA PAPSS2 PARD6B PARM1 PARP1 PARVB PAX5 PAX9 PBX1 PCBD1 PCBP1 PCBP2 PCDH17 PCDH7 PCDH9 PCM1 PCP4 PCSK1N PCYT2 PDCD1 PDGFC PDGFRA PDIA3 PDIA4 PDK4 PDLIM1 PDLIM2 PDLIM4 PDLIM5 PDPN PDXK PEA15 PEAK1 PEBP1 PEBP4 PECAM1 PEG10 PELI1 PERP PFDN5 PFKFB2 PFN1 PFN2 PGAM1 PGAP1 PGC PGD PGK1 PGM2L1 PHACTR1 PHLDA1 PHLDA2 PHLDA3 PHPT1 PHYH PID1 PIERCE1 PIGA PIGR PIK3R1 PILRA PIM1 PIM2 PIM3 PIP PIP5K1B PKHD1L1 PKIB PKM PKP1 PKP2 PKP4 PLA2G10 PLA2G1B PLA2G2A PLA2G7 PLAAT3 PLAAT4 PLAC8 PLAU PLBD1 PLD3 PLD4 PLEC PLEK PLEK2 PLEKHA5 PLEKHG7 PLEKHS1 PLIN2 PLK2 PLLP PLOD2 PLP2 PLPP2 PLPP3 PLXNB1 PLXNB2 PLXNC1 PMEPA1 PMM1 PMP22 PNISR PNMT POLR1D POLR2C POLR2I PON2 POSTN POTEE POU2AF1 PPA1 PPDPF PPFIBP1 PPIA PPIC PPM1K PPP1R14A PPP1R15A PPP4R1 PPT1 PRCP PRDM1 PRDX1 PRDX4 PRDX5 PRDX6 PRELP PRKCB PRKCZ PROCR PRODH PROM1 PROM2 PROX1 PRR29 PRRC2C PRSS2 PRSS23 PRSS8 PSAP PSCA PSENEN PSMA3 PSMA4 PSMA7 PSMB10 PSMB3 PSMB7 PSMB8 PSMB9 PSME1 PSME2 PSTPIP1 PTGDS PTGES3 PTK2 PTK7 PTMA PTMS PTP4A2 PTP4A3 PTPN1 PTPRC PTPRE PTPRF PTPRG PTPRM PTPRZ1 PTX3 PXDC1 PYCARD QSOX1 RAB11FIP1 RAB27A RAB27B RAB2A RAB31 RAB32 RAB33A RAB5IF RAB7B RABAC1 RABGAP1L RABGGTB RABL2B RAC1 RAC2 RACK1 RAD23A RAI14 RALA RAMP1 RAP1A RAP1B RARRES1 RASD1 RASGEF1B RASGRF1 RASGRP2 RBIS RBM25 RBM3 RBM39 RBM5 RBP7 RDH10 REEP3 RELL1 RETN RETREG1 RFC1 RFLNB RFX2 RFX3 RGCC RGS1 RGS10 RGS12 RGS16 RGS18 RGS2 RGS4 RGS5 RHEB RHOB RHOBTB2 RHOBTB3 RHOC RHOF RHOV RIPOR2 RNASE1 RNASE2 RNASE6 RNASEH2C RNASET2 RND3 RNF144B RNF145 RNF19A RNH1 RP1 RPL10 RPL10A RPL11 RPL12 RPL13 RPL13A RPL14 RPL15 RPL17 RPL18 RPL18A RPL19 RPL21 RPL22 RPL22L1 RPL23 RPL23A RPL24 RPL26 RPL27 RPL27A RPL28 RPL29 RPL3 RPL30 RPL31 RPL32 RPL34 RPL35 RPL35A RPL36 RPL36A RPL36AL RPL37 RPL37A RPL38 RPL39 RPL4 RPL41 RPL5 RPL6 RPL7 RPL7A RPL8 RPL9 RPLP0 RPLP1 RPLP2 RPN1 RPS10 RPS11 RPS12 RPS13 RPS14 RPS15 RPS15A RPS16 RPS17 RPS18 RPS19 RPS2 RPS20 RPS21 RPS23 RPS24 RPS25 RPS26 RPS27 RPS27A RPS27L RPS28 RPS29 RPS3 RPS3A RPS4X RPS4Y1 RPS5 RPS6 RPS6KA2 RPS7 RPS8 RPS9 RPSA RRAD RRAGD RRAS RRBP1 RRM2 RSL1D1 RSL24D1 RSPH1 RSPH4A RSRP1 RTKN2 RTN4 RUFY3 RUNX1 RUNX3 RWDD1 S100A10 S100A11 S100A12 S100A13 S100A14 S100A16 S100A2 S100A4 S100A6 S100A8 S100A9 S100B S100P SAA1 SAA2 SAMD9L SAMHD1 SAR1A SARAF SAT1 SAT2 SAXO2 SBDS SBSPON SC5D SCAND1 SCARA5 SCD SCD5 SCEL SCGB1A1 SCGB3A1 SCGB3A2 SCN3B SCN7A SCPEP1 SCTR SDC1 SDC2 SDC4 SDCBP SDF2L1 SDR16C5 SDS SEC11A SEC11C SEC61B SEC61G SEC62 SECISBP2L SEL1L SELENBP1 SELENOK SELENOM SELENOP SELENOS SELENOW SELL SELP SEM1 SEMA6B SEPTIN6 SEPTIN9 SERF2 SERINC2 SERP1 SERPINA1 SERPINB1 SERPINB2 SERPINB3 SERPINB4 SERPINB5 SERPINB9 SERPINF1 SERPINF2 SERPING1 SERPINH1 SERTAD1 SERTAD4 SESN3 SESTD1 SET SF3B5 SFPQ SFRP2 SFTA2 SFTPA1 SFTPA2 SFTPB SFTPC SFTPD SGCD SGCE SGK1 SGMS2 SGPP2 SH2D1A SH3BGRL3 SH3BP5 SH3GLB1 SH3KBP1 SH3YL1 SHISA5 SHMT2 SIK1 SIPA1L2 SIRPG SIVA1 SIX1 SKIL SKP1 SLA SLAIN2 SLAMF7 SLC11A1 SLC16A1 SLC16A3 SLC1A1 SLC1A3 SLC1A5 SLC20A1 SLC22A3 SLC22A31 SLC22A4 SLC25A3 SLC25A36 SLC25A4 SLC25A5 SLC25A6 SLC26A2 SLC27A3 SLC2A1 SLC2A3 SLC31A2 SLC34A2 SLC39A8 SLC3A2 SLC40A1 SLC44A4 SLC46A2 SLC4A4 SLC4A8 SLC5A8 SLC6A14 SLC7A2 SLC7A5 SLC7A7 SLC8A1 SLCO4C1 SLIT2 SLITRK6 SLPI SMAP2 SMARCC2 SMDT1 SMIM14 SMIM22 SMIM26 SMIM29 SMIM3 SMYD2 SNCG SNRNP70 SNRPD2 SNTB1 SNTN SNX10 SNX25 SNX30 SOCS2 SOCS3 SOD2 SOD3 SORBS2 SORL1 SOX2 SOX4 SOX9 SP110 SP140 SPAG1 SPAG4 SPAG6 SPAG8 SPAG9 SPARC SPATA18 SPATS2L SPCS2 SPEG SPI1 SPINK1 SPINK2 SPINK5 SPINT1 SPINT2 SPOCK2 SPON1 SPP1 SPRING1 SPRY1 SPRY4 SPRYD7 SPTBN1 SPTSSA SQLE SQSTM1 SRD5A2 SRGAP3 SRGN SRP14 SRPX SRSF2 SRSF5 SRSF6 SRSF9 SSR2 SSR3 SSR4 ST13 ST14 ST3GAL1 ST3GAL5 ST3GAL6 ST6GAL1 STAB1 STARD3NL STARD7 STAT1 STEAP1 STEAP4 STIM2 STK17A STK17B STK38 STOM STOML3 STT3B STX10 STX11 STXBP2 SULF1 SUN2 SUSD2 SVEP1 SYF2 SYNE1 SYNE2 SYNGR2 SYNJ2 SYNPO SYT8 SYTL2 TACC2 TACSTD2 TAF1D TAGLN TAGLN2 TALDO1 TAOK3 TAP1 TAPBP TBCA TCEA3 TCEAL4 TCEAL9 TCF21 TCF4 TCF7L1 TCF7L2 TCN2 TENT5C TES TFAP2A TFF3 TFPI TFPI2 TGFBI TGFBR2 TGFBR3 TGM2 THBD THBS1 THEMIS THOC2 THY1 TIA1 TIGIT TIMP1 TIMP3 TIMP4 TIPE1 TKT TLE5 TLN1 TM4SF1 TM7SF2 TM9SF2 TMA7 TMBIM4 TMBIM6 TMC5 TMED9 TMEM119 TMEM123 TMEM125 TMEM141 TMEM147 TMEM154 TMEM158 TMEM165 TMEM176B TMEM190 TMEM208 TMEM220 TMEM231 TMEM232 TMEM243 TMEM245 TMEM258 TMEM41B TMEM45A TMEM63B TMEM87A TMEM97 TMIGD3 TMPRSS2 TMPRSS4 TMSB10 TMSB4X TMT1A TNC TNFAIP2 TNFAIP3 TNFAIP8 TNFRSF12A TNFRSF17 TNFRSF18 TNFRSF19 TNFRSF1A TNFRSF21 TNFRSF4 TNFSF10 TNFSF13B TNNC1 TNNI2 TNNI3 TNS4 TOMM20 TOMM7 TOP1 TP53INP1 TP63 TPBG TPI1 TPM1 TPM3 TPM4 TPPP3 TPST2 TPT1 TRAM1 TRAPPC2L TRAPPC3 TREM1 TREM2 TRIB2 TRIB3 TRIM2 TRIM29 TRIM56 TRIP13 TRMT112 TRPC6 TRPS1 TSC22D1 TSC22D3 TSPAN1 TSPAN13 TSPAN19 TSPAN3 TSPAN4 TSPAN6 TSPAN8 TSPO TSPYL1 TSTD1 TTLL10 TTLL7 TTN TTYH3 TUBA1A TUBA1B TUBA4A TUBA4B TUBB TUBB4B TUSC3 TXN TXNDC11 TXNDC5 TXNIP TXNRD1 TYMP TYROBP UBA52 UBB UBC UBE2L6 UBE2Z UBL3 UBL5 UBXN1 UBXN10 UBXN4 UCP2 UFC1 UFM1 UGCG UGDH UGP2 UNC13D UPK1B UPK3B UPP1 UQCC5 UQCR10 UQCRB UQCRH UQCRQ USP10 USP22 USP53 UXS1 VAMP5 VAMP8 VASH1 VAT1 VCAM1 VCAN VEGFD VEPH1 VGLL3 VIM VIPR1 VMO1 VMP1 VOPP1 VPREB3 VPS28 VPS35L VSIG4 VSTM2L VWA1 VWA3A VWA3B VWF WARS1 WASF2 WBP2 WDR1 WDR49 WDR54 WDR90 WFDC2 WFS1 WIF1 WLS WNK1 WSB1 WT1 WWC2 WWTR1 XBP1 XPOT YBX1 YBX3 YIF1A YWHAH YWHAZ ZBBX ZCCHC7 ZDHHC21 ZDHHC3 ZFAND5 ZFP36 ZFP36L1 ZFP36L2 ZKSCAN1 ZMAT3 ZNF385B ZNF385D ZNF581 ZNF593 ZNF683

Column: 13100_2021_241_MOESM10_ESM.xls-Table_7D-Supplemental_Table_7_Summary_of_the_differential_analysis_of_the_genes_and_TEs_per_individual_cell_type_in_the_single-cell_RNA-seq
Genes (123): ACSL1 AHNAK2 ALDH1A1 ANKRD22 APOBEC3G APOL1 APOL3 APOL6 APP B2M BLVRA BST2 BTN3A3 BUB1 CALCOCO2 CASP7 CCND3 CD74 CDKN1A CEBPD CFB COXFA4L3 CX3CL1 CXCL9 DDIT4 DDX60 DEFB1 DYNLT1 EPSTI1 ERLIN1 ETV6 ETV7 FLT1 FNDC3B FNDC4 FOXA1 GBP1 GBP3 GBP4 HERC6 HES4 HNRNPL HSH2D HSP90AA1 IFI16 IFI27 IFI35 IFI44 IFI44L IFI6 IFIH1 IFIT1 IFITM1 IGFBP2 IL15RA IRF9 ISG15 LAMP3 LAP3 LEPR LGALS9 LMO2 LY6E MAX MICB MOV10 MT1G MX1 MX2 MYD88 NAPA NLRP1 OAS1 OAS2 OAS3 OPTN P2RY6 PDK1 PLEKHA4 PLSCR1 PMAIP1 PML PSMB8 PSMB9 PTMA RIGI RNASE4 RNF24 RTP4 RUNX3 SAMD4A SAMHD1 SERPINB9 SERPINE1 SLFN12 SLFN5 SNAI2 SOX2 SPTLC2 SQSTM1 STAT1 SUN2 TAP1 TAP2 TBX3 TDRD7 TDRKH TIMP1 TMEM51 TNFSF10 TRAFD1 TRIM14 TRIM25 TRIM28 TRIM38 TXNIP TYMP UBE2L6 VAMP5 VEGFC WARS1 XAF1 ZNF385B
